Paper: PMC7591516
Source: Rummagene, which extracts columns of genes from supplementary tables. Genes are given as human symbols even where the study used another organism, and not in the table's order.

Column: 41467_2020_18955_MOESM5_ESM.xlsx-LOLA_ATAC_lost_LOLA_Core-antibody; 41467_2020_18955_MOESM5_ESM.xlsx-LOLA_ATAC_gained_LOLA_Core-antibody
Caption: with the global loss of DNA methylation, we observed increased chromatin accessibility in the H**3**  Supplementary Data 3
Genes (147): CBX2, CBFB, ZZZ3, SMAD1, MYH11, SUPT20H, VDR, YY1, USF2, BHLHE40, KDM5C, SRF, RBPJ, BDP1, SMARCC1, POU5F1, POLR3A, CTCF, SIRT6, CCNT2, HMGN3, STAT1, TBP, ESR1, BATF, CEBPA, AR, E2F1, SETDB1, TCF12, POU2F2, NFYA, HDAC1, PML, SUZ12, TAF1, BCL3, NR3C1, FOSL2, IRF2, HDAC2, RUNX1T1, RUNX3, TCF7L2, GTF2B, EP300, SP1, STAT2, ZNF274, ELF1, ZNF143, GATA1, ZNF217, KDM4A, LMO2, SMAD3, SMC1A, TP53, TFAP2A, MYB, NFYB, GABPA, FOXP2, TCF3, E2F6, BRF2, NCOA3, ETS1, IKZF1, STAT3, NFE2, RNF2, ZBTB33, BCL6, MED21, TAL1, NANOG, CEBPB, SMARCC2, EGR2, LYL1, GFI1B, SMC3, GATA2, BACH2, ATF3, MEIS1, CBX8, RUNX1, SPI1, PHF8, ERG, NOTCH1, NCOR1, MYC, ELK4, CHD1, JUN, WRNIP1, EZH2, NR2F2, NR2C2, REST, FOSB, MED1, KDM5B, FOXA2, TRIM24, MAFK, MEF2A, SMARCA4, GATA6, HNF4A, CREBBP, RARG, IRF1, AFF1, RBBP5, KDM1A, SAP30, CDX2, ZNF263, PGR, IRF3, SIX5, ESR2, STAG1, PPARGC1A, RXRA, KMT2A, BRD4, SOX2, GATA3, RAD21, RARA, FOS, BCOR, NCOR2, BCL11A, CDK7, CDK9, E2F4, FLI1, NSD2, POLR2A, HSF1, BRF1

Column: 41467_2020_18955_MOESM7_ESM.xlsx-qRT-PCR-Gene
Caption: of 2 U Platinum Taq polymerase (Thermo Fisher Scientific, Dreieich, Germany), 0.6 µl MgCl2 (**5**)  Supplementary Data 5
Genes (7): GAPDH, EBF1, EBF4, EBF2, EBF3, TNFSF11, TNFRSF11B

Column: 41467_2020_18955_MOESM6_ESM.xlsx-DEGs_down-ENSEMBLE_ID
Caption: enriched in Polycomb-target genes, including several developmental transcription factors (Supplementary Fig. 6c, Supplementary Data **4**)  Supplementary Data 4
Genes (222): NTSR1, STC2, SLC1A2, KRT7, MPV17L, IGFBP5, TC2N, THBD, ADRA2A, ADAM33, PLPP3, SUSD1, CMYA5, KCTD19, COL9A3, HOXD9, LRRC4, ARHGAP6, MRAP2, CRIP1, SHANK2, APOL4, FAM107A, CDKN1A, CDHR3, RECK, MAB21L1, NPY2R, HMOX1, DLX2, H1-5, AKAP19, UBL4B, HOXC8, AP3B2, NGF, MGST1, PTGIR, HPR, MRAP, PDE3B, HAAO, ADORA1, NKX6-1, CHRDL1, CA4, TNXB, NKX2-6, PLAC9, SPTBN4, RSPO2, PLAT, CILP, KCNK15, RIPK3, ZNF423, C11orf87, SCARA5, ASS1, ARHGEF4, DSP, PMCH, MASP1, COL14A1, GSC, ZFHX2, FAM162B, TVP23A, WNT2, SHCBP1L, H2BC18, NLGN1, FGF18, NLGN3, HP, ACE, TRABD2B, CLDN11, FGF16, TNS1, IGF2BP1, RGMA, DUSP6, FMOD, SLIT3, ELN, PEG10, LRRN4CL, LYVE1, PCSK9, GNA14, SLC13A3, OLFML1, ITGA9, CYTL1, LAMA2, C16orf89, THEMIS, ADAMTSL4, SFRP1, TRH, DAW1, IRAG1, GPM6B, EPHA7, FJX1, SCUBE2, C1orf198, STMN2, COL25A1, LOC124904411, PLCD4, TMEM47, HTR6, CFD, ACTC1, CLEC14A, MMP11, FGFBP2, XG, RAB44, ALX1, LY6K, IRAK3, ULBP1, SCRG1, CPXM2, RAP1GAP, HLA-DOA, CD27, PTGS1, PARP15, ITGA7, XYLT1, SNED1, FGL2, PI16, KLHL33, CROCC2, FBLN5, ISLR, C14orf39, FRRS1L, NPTX1, MALL, PDE1C, SFRP2, CH25H, HLA-DQA1, PDE1A, TMEM233, RIPK4, KCND2, NCALD, CD36, GPER1, DMGDH, APOE, PAPPA, MISP, INMT, PSAT1, EBF2, DEPTOR, LBH, BPI, ADAMTSL2, XPNPEP2, MOXD1, HAS3, C3orf70, ALDH1A3, SOX11, TM4SF4, IL13RA2, ACTRT3, ACAN, IGF2, SOX8, HYAL1, HSD17B14, RAMP1, CDH1, PF4V1, RBP4, NES, ENPP2, KAZALD1, SYNM, BST1, LRRC2, SGCA, KCNC4, CPZ, CPXM1, LIPG, CPM, ACOX2, OLFM2, PHGDH, KCNS2, ABCA9, MRGPRF, OSTN, TRABD2A, PENK, LRRN3, LRRC32, HAND2, PYGM, OSBPL1A, ADAMTS8, CD80, EDN1, AARD, QPRT, PLEKHS1, RIPOR2, IL11RA, ACOT12, LBP, NPAS2

Column: 41467_2020_18955_MOESM6_ESM.xlsx-DEGs_down-Symbol
Caption: enriched in Polycomb-target genes, including several developmental transcription factors (Supplementary Fig. 6c, Supplementary Data **4**)  Supplementary Data 4
Genes (221): CDHR3, ARHGAP6, CD27, C11orf87, FJX1, FAM162B, TVP23A, AKAP19, LBP, CILP, IL13RA2, KAZALD1, PLPP3, CDKN1A, TMEM233, NKX2-6, HMOX1, BPI, SFRP2, PLCD4, C16orf89, ZNF423, HAS3, FGF16, C14orf39, RAP1GAP, MGST1, ADAMTS8, LRRC2, UBL4B, KCNK15, PARP15, RIPK4, SCUBE2, OLFM2, LRRC4, LRRN4CL, C1orf198, ZFHX2, PENK, SUSD1, MRAP2, KCTD19, THBD, HP, MISP, TNS1, IRAK3, ALDH1A3, MASP1, ACOX2, ISLR, ADAMTSL2, GNA14, CPXM1, HTR6, RAMP1, ARHGEF4, EPHA7, LAMA2, PDE3B, HSD17B14, APOE, PEG10, KRT7, HOXC8, RAB44, ABCA9, MRGPRF, MAB21L1, ITGA7, PMCH, ENPP2, DLX2, CPM, ACAN, FMOD, STMN2, SNED1, CPZ, SCARA5, NGF, KCNS2, RIPOR2, ACE, PAPPA, PSAT1, RGMA, WNT2, CDH1, ACTRT3, STC2, AARD, CPXM2, ITGA9, HAAO, LBH, NLGN1, TC2N, MMP11, ADRA2A, PI16, PLAT, PCSK9, KCND2, NPTX1, QPRT, LIPG, OLFML1, RIPK3, PLEKHS1, ULBP1, SHANK2, ELN, PYGM, COL25A1, CROCC2, TMEM47, C3orf70, KCNC4, LYVE1, XPNPEP2, TNXB, PDE1A, SLC13A3, PF4V1, ADAM33, CRIP1, NPY2R, RSPO2, NTSR1, MALL, GPM6B, SCRG1, OSTN, HLA-DOA, LRRC32, PDE1C, HAND2, IGF2, SFRP1, FRRS1L, TRH, OSBPL1A, SLIT3, KLHL33, PHGDH, SPTBN4, LRRN3, NPAS2, H2BC18, FBLN5, ADAMTSL4, CA4, IGF2BP1, LY6K, CYTL1, HOXD9, NCALD, HLA-DQA1, MRAP, NKX6-1, RECK, SYNM, COL14A1, DAW1, PTGS1, SLC1A2, TRABD2A, COL9A3, CH25H, SGCA, CD36, DEPTOR, H1-5, IL11RA, IGFBP5, EDN1, MPV17L, SHCBP1L, EBF2, ACTC1, INMT, ACOT12, DUSP6, FGL2, GPER1, APOL4, FGFBP2, FGF18, XYLT1, CLEC14A, SOX8, ASS1, THEMIS, BST1, PLAC9, PTGIR, NLGN3, TRABD2B, XG, DMGDH, FAM107A, CLDN11, RBP4, CD80, MOXD1, IRAG1, TM4SF4, NES, HYAL1, DSP, ALX1, ADORA1, AP3B2, CFD, CMYA5, CHRDL1, GSC, HPR, SOX11

Column: 41467_2020_18955_MOESM6_ESM.xlsx-DEGs_up-ENSEMBLE_ID
Caption: enriched in Polycomb-target genes, including several developmental transcription factors (Supplementary Fig. 6c, Supplementary Data **4**)  Supplementary Data 4
Genes (297): CGB8, RTL3, MITF, PLEKHA7, GATA3, FAM133A, DMRTA1, PDGFA, XAGE5, GAGE2A, IL18, MAGEB1, SLC26A4, EPHA2, CFAP97D1, HTR1D, SFMBT2, SCN4B, ABCD2, MAL2, GMFG, ZPLD1, DYSF, C1QL1, ILDR2, AMIGO2, PLLP, RGL3, TMPRSS11D, ARHGAP15, MYO5B, NPFFR2, TGIF2LX, GPR87, CGB3, GDPD2, FGD2, NAA11, PRTG, CHRM2, IL7R, ADGRG6, ITGA3, ASPNAT, EGLN3, MYO18B, PSTPIP2, TM4SF19, EDA, SPANXD, SCG5, FOXA2, SLC16A12, CD163L1, SSX5, LOC124903372, SP140, SIPA1L2, COX7B2, PIK3CG, SPMIP9, AOAH, TENM1, CD160, PRR35, ABCA13, SSX1, SPANXC, DNAH11, TMEM154, LRRN1, SYT9, ITPKA, B4GALNT3, RBM20, MCTP1, GFI1, PADI3, PAGE2B, LMNTD2, S100A2, ARHGAP45, ADRB2, IL33R, GAGE1, RAB11FIP1, ZNF727, CYP4F11, KCTD14, LRATD2, PCDH1, A2M, LETM2, MAGEA3, THRB, ZBED2, ITGAX, ABCB1, IFNLR1, CLIC3, MAGEC1, HKDC1, DEFB103A, VGLL2, IL27RA, SPANXB1, NCAM1, EDN2, LHX8, KLHL4, RAB39B, NMU, IGDCC4, E2F7, FAM78B, CYP4F3, CGB2, S1PR4, CSAG1, PLCXD3, NLRP11, KRT81, SSUH2, GGTLC2, RYR2, WDR72, MAP3K9, SLC22A15, SDR42E1, TEX48, FAT3, GRIP1, PSG1, TP63, NLRP12, DENND1C, ADAMTS16, RNASE1, CXXC4, SLC30A3, PLEKHG3, BGLAP, CD70, KLHDC7A, NAP1L2, CD22, ALOX5AP, STK31, HRH2, SUSD4, ATP1A3, SPTB, CDH12, SPANXA2, CALHM3, SIGLEC9, NECTIN4, DEFB103B, BEAN1, EVI2B, AP1M2, NEDD4L, GAGE12J, PAGE2, CHD7, FGD3, SLC52A3, IGSF3, SLC44A5, SYT13, DSCAM, SH2D1B, PTPRR, ABCA12, MAGEA6, CSMD3, LTK, CASZ1, TGFA, PPP4R3C, NCF2, SPP1, MKRN3, INPP5D, RBMY1B, CHMP4C, CLMN, CLEC12B, RBMY1A1, MAGEA12, MAGEA11, P2RY1, PWWP3B, TNFRSF9, XAGE1A, CYRIA, LHX6, ZNF711, CGB5, CPA3, CTSW, CYP3A7, PTPRJ, IQGAP2, DCAF8L2, PTPRC, KLF17, POU3F2, GIMAP5, MARCHF1, CATSPER1, C16orf54, C11orf21, PSG3, USP43, F2RL2, ATRNL1, RARB, NRGN, VANGL2, HES2, BAIAP3, CST7, CARD16, XAGE1B, SPN, LRCOL1, RNASE7, ODAPH, C9orf72, CDH8, APBA2, ARL14, FAM169A, TACR3, FSTL5, ARHGAP30, TRIM36, CPA4, ENPEP, ACSL5, SPANXN1, TGFB2, ZNF280A, GPRIN3, CGB1, VNN2, RASGRF1, CT83, SHISA9, PDE10A, RBMY1J, PPP1R13B, FCRL6, LEF1, RP1L1, MAGEC2, CALN1, SSX2, GABRA3, ADGRE1, CCNJL, DMRT1, GRIN2C, SPANXA1, GNG4, DNAJC22, CDH18, PAGE5, ALOXE3, HTR2C, GKAP1, HCRTR2, IL1RAPL1, AKAP6, ATP6V0D2, F13A1, SLCO1B3, TESPA1, ATP6V0A4, GAGE12C, PCED1B, PLEKHG1, C21orf91, OR10H1, TENM2, MMP13, SLC37A2, ST8SIA6, REN, LAPTM5, NBPF4, MUC15, GALNT13, GJB3, KRT75, MAP3K21

Column: 41467_2020_18955_MOESM6_ESM.xlsx-DEGs_up-Symbol
Caption: enriched in Polycomb-target genes, including several developmental transcription factors (Supplementary Fig. 6c, Supplementary Data **4**)  Supplementary Data 4
Genes (294): LHX6, APBA2, CD160, ARHGAP30, CSAG1, EDN2, MKRN3, TRIM36, SLCO1B3, LHX8, ALOXE3, MCTP1, NAA11, CATSPER1, SIPA1L2, DCAF8L2, MARCHF1, GAGE12C, CLIC3, GABRA3, LETM2, DEFB103B, NLRP11, SLC52A3, IQGAP2, CGB1, SLC30A3, PIK3CG, XAGE5, C16orf54, CHRM2, KLHDC7A, ZNF727, AP1M2, CHMP4C, CDH18, SYT13, SCG5, TMEM154, PTPRJ, ADGRG6, GKAP1, HTR2C, RNASE7, ARHGAP15, MAGEA3, GPRIN3, FSTL5, PLEKHA7, RBM20, GAGE2B, SH2D1B, SLC44A5, DYSF, REN, CCNJL, ZNF280A, HRH2, CD163L1, RAB39B, CYP4F11, PSG1, VANGL2, RNASE1, PSG3, CHD7, PLCXD3, IGDCC4, PAGE5, ABCA12, CGB8, TEX48, TGIF2LX, NLRP12, CST7, LAPTM5, DNAJC22, IL1RAPL1, SPANXB1, SSX1, C11orf21, PLEKHG3, A2M, MAGEA6, KCTD14, IL7R, HKDC1, ADRB2, WDR72, GAGE1, RAB11FIP1, MAP3K9, RP1L1, LRATD2, VNN2, NEDD4L, HES2, ITGA3, SPN, CYRIA, MUC15, B4GALNT3, HTR1D, IL18, ARHGAP45, SDR42E1, FAM133A, SYT9, PCDH1, GALNT13, BAIAP3, NBPF4, ZNF711, PSTPIP2, ADGRE1, SSUH2, SPMIP9, TM4SF19, LRCOL1, GNG4, DENND1C, S100A2, ABCB1, PPP1R13B, NRGN, SPANXN1, RBMY1A1, ODAPH, ILDR2, TGFB2, CD70, RBMY1J, RASGRF1, TMPRSS11D, SPANXA1, BEAN1, PRR35, MAGEC2, CSMD3, IFNLR1, KRT81, DEFB103A, GDPD2, NPFFR2, LRRN1, ITPKA, TNFRSF9, EVI2B, HCRTR2, FAT3, SPANXD, POU3F2, PLEKHG1, PADI3, CDH8, SLC26A4, GJB3, TESPA1, FGD2, RTL3, XAGE1B, SPP1, MAGEC1, SPANXC, RGL3, GRIN2C, IL27RA, CPA3, NECTIN4, PWWP3B, AOAH, SLC22A15, LMNTD2, NAP1L2, KRT75, CALHM3, KLF17, ATP6V0D2, BGLAP, ARL14, AMIGO2, LEF1, IL33R, EDA, ATP1A3, STK31, SFMBT2, P2RY1, CLEC12B, FGD3, LTK, INPP5D, PRTG, FCRL6, CYP3A7, ABCA13, MAL2, CLMN, PDE10A, CT83, ADAMTS16, C21orf91, PAGE2B, GRIP1, GATA3, DNAH11, ZPLD1, ENPEP, MMP13, GGTLC2, CXXC4, TENM1, SSX2, SPTB, DMRT1, DMRTA1, GPR87, KLHL4, MITF, CGB5, ZBED2, SP140, MAGEA11, RYR2, F13A1, C1QL1, SSX5, TACR3, VGLL2, MAGEB1, EGLN3, RBMY1B, GFI1, PCED1B, RARB, ITGAX, CGB2, GMFG, MAP3K21, SUSD4, ABCD2, PDGFA, ASPNAT, SHISA9, CARD16, PPP4R3C, CGB3, FAM78B, PLLP, USP43, AKAP6, NMU, S1PR4, TENM2, SLC37A2, MAGEA12, ALOX5AP, OR10H1, E2F7, CASZ1, CDH12, CALN1, TP63, PTPRC, MYO18B, GIMAP5, CTSW, SLC16A12, CFAP97D1, PAGE2, NCAM1, ACSL5, COX7B2, NCF2, ST8SIA6, F2RL2, TGFA, MYO5B, IGSF3, SCN4B, DSCAM, ATRNL1, CD22, CYP4F3, ATP6V0A4, C9orf72, GAGE12J, EPHA2, THRB, FAM169A, CPA4, PTPRR, SIGLEC9, FOXA2

Column: 41467_2020_18955_MOESM6_ESM.xlsx-ORA-MSigDB_Collection; 41467_2020_18955_MOESM6_ESM.xlsx-GSEA-MSigDB_ColleCtion
Caption: enriched in Polycomb-target genes, including several developmental transcription factors (Supplementary Fig. 6c, Supplementary Data **4**)  Supplementary Data 4
Genes (7): C7, C2, FUT1, C6, C3, C5, C4A

Column: 41467_2020_18955_MOESM6_ESM.xlsx-Overlap_DEGs_MSC_Diff_GCTB-Gene
Caption: enriched in Polycomb-target genes, including several developmental transcription factors (Supplementary Fig. 6c, Supplementary Data **4**)  Supplementary Data 4
Genes (221): KAZALD1, LAPTM5, TRABD2B, FBLN5, SOX8, NGF, ZNF711, IRAG1, TC2N, ADRA2A, MMP13, TP63, PAPPA, ITGA9, CMYA5, RAMP1, RARB, FGFBP2, SUSD4, MARCHF1, DNAJC22, CILP, FGF16, PDE1C, INMT, CD36, E2F7, HSD17B14, NCAM1, PDE1A, ADAMTSL4, ENPP2, ABCA9, XYLT1, CD80, DSP, ST8SIA6, GPM6B, SUSD1, ELN, H2BC18, TM4SF4, PTPRJ, ACSL5, EDA, C16orf89, OLFM2, RIPOR2, GGTLC2, ACAN, SFRP1, PDGFA, PLLP, THEMIS, HYAL1, RECK, RAB11FIP1, RIPK3, PI16, LEF1, SGCA, KLHL4, IL18, PLCXD3, LRRC32, BGLAP, MYO5B, RTL3, ASS1, ABCA13, IL11RA, SLC13A3, SLC16A12, CDHR3, ACE, F2RL2, RAB39B, CPXM2, RAP1GAP, CLDN11, ITPKA, NECTIN4, HES2, COL9A3, SFRP2, C1QL1, IGFBP5, LAMA2, IL13RA2, KCNK15, LRRC4, ALDH1A3, SCRG1, PSAT1, ADRB2, EDN1, ATRNL1, GPER1, HAAO, FGL2, PHGDH, SHISA9, ALOXE3, AARD, CD27, CCNJL, SHANK2, RGMA, CLMN, ITGA7, FCRL6, DEPTOR, MRAP2, PEG10, MMP11, TMEM154, CLIC3, IGDCC4, CD160, NPY2R, SOX11, GMFG, PYGM, CDH8, GNA14, APOE, ALOX5AP, ADAMTS16, GALNT13, NCALD, OLFML1, FMOD, PTGIR, ADGRG6, PLPP3, XG, ABCD2, ADAM33, CPM, LRRC2, CRIP1, SLC37A2, ZNF423, A2M, KLHL33, SPP1, CROCC2, RBM20, KRT81, MITF, DMGDH, PLAT, GSC, IL33R, POU3F2, AMIGO2, LRRN4CL, FAM169A, LBH, PLEKHG1, HAS3, COL14A1, PLAC9, ACOX2, TNFRSF9, RGL3, CASZ1, HP, XPNPEP2, CGB3, CPA4, KCND2, HKDC1, LBP, MRGPRF, SIPA1L2, ACTC1, SCARA5, TMEM233, MCTP1, SLC26A4, C21orf91, COL25A1, GATA3, LYVE1, ABCB1, FRRS1L, STMN2, C14orf39, APOL4, EVI2B, DLX2, CPZ, SNED1, RSPO2, OSBPL1A, S100A2, CFD, IGF2, NPTX1, NTSR1, ARHGAP6, RIPK4, AKAP6, CHRDL1, PLEKHS1, CGB5, B4GALNT3, FAM107A, SCUBE2, ISLR, ACTRT3, CDH1, C1orf198, NES, PCSK9, TVP23A, CATSPER1, GDPD2, THRB, FJX1

Column: 41467_2020_18955_MOESM6_ESM.xlsx-Overlap_DEGs_MSC_Diff_GCTB-Symbol
Caption: enriched in Polycomb-target genes, including several developmental transcription factors (Supplementary Fig. 6c, Supplementary Data **4**)  Supplementary Data 4
Genes (220): ACSL5, ZNF711, TNFRSF9, ST8SIA6, C21orf91, SFRP2, GDPD2, SCUBE2, PLLP, CGB3, CLDN11, RSPO2, NECTIN4, PI16, F2RL2, GGTLC2, FJX1, GPM6B, XG, LAPTM5, ACTRT3, PAPPA, KLHL33, HP, FRRS1L, ABCA9, CROCC2, C14orf39, CASZ1, THEMIS, PTPRJ, MITF, FGL2, KAZALD1, APOE, LRRN4CL, CD36, DNAJC22, SHISA9, IGFBP5, B4GALNT3, COL14A1, PLEKHG1, SLC26A4, RAMP1, PDE1A, KRT81, ITGA7, EDA, COL25A1, LAMA2, LYVE1, NCAM1, RAB39B, SOX8, A2M, CDH1, ADGRG6, LEF1, FMOD, RGL3, GPER1, TC2N, TRABD2B, HAS3, SCARA5, CMYA5, FGF16, GMFG, MCTP1, NPTX1, RBM20, TP63, LBP, CDHR3, CD160, NPY2R, IL33R, MMP11, SNED1, HES2, E2F7, OLFML1, DMGDH, RIPK4, TMEM233, DLX2, PDE1C, CPZ, GATA3, DEPTOR, FGFBP2, C1QL1, ASS1, ADAMTS16, SUSD1, C1orf198, SHANK2, CLMN, HSD17B14, EVI2B, CPM, PLPP3, LRRC2, POU3F2, ABCB1, C16orf89, ACAN, CRIP1, OLFM2, CCNJL, NCALD, ARHGAP6, EDN1, ENPP2, OSBPL1A, FCRL6, PLAC9, AMIGO2, AARD, CPXM2, ITGA9, RECK, ATRNL1, XPNPEP2, CHRDL1, BGLAP, THRB, KCNK15, RIPOR2, SLC13A3, LBH, SPP1, ADAM33, GALNT13, XYLT1, SIPA1L2, RAP1GAP, RARB, CD27, ACOX2, SUSD4, ISLR, ACTC1, TM4SF4, IL11RA, CLIC3, SLC16A12, SOX11, HKDC1, NGF, IL18, RAB11FIP1, ABCD2, DSP, KLHL4, FAM169A, CPA4, ABCA13, PLEKHS1, COL9A3, FAM107A, SFRP1, IL13RA2, CFD, CGB5, KCND2, TVP23A, RTL3, GSC, TMEM154, ITPKA, INMT, PDGFA, MMP13, NES, PYGM, PLAT, ADAMTSL4, AKAP6, ALDH1A3, HAAO, ADRA2A, PCSK9, PTGIR, PLCXD3, HYAL1, CDH8, PEG10, ACE, CILP, MYO5B, PSAT1, SCRG1, ELN, LRRC4, GNA14, ALOX5AP, IGDCC4, SLC37A2, IRAG1, MRAP2, FBLN5, MRGPRF, LRRC32, NTSR1, IGF2, CATSPER1, RIPK3, ZNF423, CD80, STMN2, ALOXE3, ADRB2, PHGDH, S100A2, APOL4, H2BC18, RGMA, SGCA
